Paper: PMC8939222
Gene lists read by software from the paper's tables and supplementary files (Rummagene). Names were converted to human gene symbols, whatever the organism studied; row order is not kept.

Column: 12989_2022_463_MOESM1_ESM.docx-0-Variable
Caption: activation of endothelial cells caused by inflammatory mediators in serum from carbon black packers [**1**]  Additional file 1: Figure S1. Comparison of serum pro-inflammatory cytokines and chemokines between 125 DETs and 126 non-DETs. (A) IL-1β (P = 0.4684). (B) IL-6 (P = 0.0017). (C) IL-8 (P < 0.0001). (D) MIP-1β (P = 0.1176). (E) TNF-α (P = 0.0594). (F) MCP1 (P = 0.2468). Wilcoxon signed-rank test was used to compare values from both groups. Table S1. Principal component analysis of 7 biosensor genes in 124 DETs and 123 non-DETs (delta Ct). Table S2. Principal component analysis of blood cytokine and chemokine in 125 DETs and 126 non-DETs. Table S3. Pattern of triangles between diesel exhaust exposure, serum inflammation, and biosensor responses in 117 DETs and 122 non-DETs. Table S4. Pattern of triangles between diesel exhaust exposure, plasma metabolites and biosensor responses in 124 DETs and 123 non-DETs. Table S5. Expression of apoptosis-related genes in ex vivo biosensor cells treated with the plasma of diesel exhaust exposure workers
Genes (5): CCL2 CCL5 CXCL12 CXCL8 SELP

Column: 12989_2022_463_MOESM1_ESM.docx-4-Gene
Genes (38): ATF3 BAX BIK BMP2 BNIP3L BRCA1 CASP8 CD44 CYLD DPYD ENO2 ERBB2 EREG FDXR GADD45A GADD45B GPX1 GPX3 GPX4 GSR HMGB2 IFITM3 IGFBP6 IL1A JUN LMNA MGMT PMAIP1 PPP2R5B RHOB RHOT2 RNASEL SATB1 SMAD7 TAP1 TIMP3 TNFRSF12A TSPO
